Paper: PMC1853113
Gene lists read by software from the paper's tables and supplementary files (Rummagene). Names were converted to human gene symbols, whatever the organism studied; row order is not kept.

Column: 1471-2105-8-118.nxml--gene
Caption: to the survival of mesothelioma and glioma and the recurrence of prostate cancer. Table **2**  The similarity-driving genes found in the G, M, and P studiesSymbolIGFBP3COL4A2COL4A1COL1A2PTGDSANXA2ANXA2P3CPEFN1BGNMDKCOL5A2POSTNPTTG1
Genes (13): ANXA2, PTGDS, IGFBP3, BGN, COL5A2, MDK, COL4A1, FN1, COL1A2, CPE, POSTN, PTTG1, COL4A2
